Source: Rummagene, which extracts columns of genes from supplementary tables. Genes are given as human symbols even where the study used another organism, and not in the table's order.

Genes (256): CDC23 KRTAP4-9 AGPAT3 ZNF521 SSH1 ZC3H6 TRIM16 PLCB4 TGFBR2 PTGES TBC1D8 WNT5A SAMD4A PXK IL15 C1RL HBE1 GOSR2 MYBL1 CNIH3 IFI35 PAEP SKAP2 APOBEC3G GBP2 KLF3 PPP4R2 VEGFA SRPX2 ZNF169 TSC22D3 API5 CPT1B ZCCHC24 ABTB3 PTK7 NR1H3 FLRT3 WNK4 HPCAL1 CDH13 KLF9 CPE ZNG1E ESM1 ALDOC ITGA10 SDC2 DDAH1 SMIM19 TAF9B LYPD1 TRIB2 THSD4 IRF9 F3 ORAI3 IL31RA SORBS2 MMP3 APOLD1 PHACTR2 TIMP3 TXNIP USP39 MMP2 MEX3C PHF21A PLCXD2 GABPB2 PARP9 UAP1 BCL2A1 CLU MACROD1 TBC1D17 RPL27A GNG2 KRTAP2-1 ITPR1 COL6A1 GALNT4 SLC22A4 ALDH3B1 PRICKLE1 TRIOBP MRC2 SUSD1 LRRFIP2 VCY BCL11A ANXA10 MT1E SH2D1B PLPP3 SUGCT ABCA1 HBG2 CILP PHLDA1 FAM149B1 DDIT4 KBTBD8 SCG2 TCEA2 PCGF5 RPL31 SUSD5 RRAS SERPINE2 PLSCR1 CA9 SPIRE2 PTBP2 TMCC3 ANKH TMEM129 ATP10D ASB9 ZFYVE21 ADAMTS6 THBS2 CMIP IGF1R NRP1 DEPP1 FNDC3B TSC22D1 NR4A2 HLA-B OBSL1 DSP PMEPA1 IRAK2 SLC14A1 ACAD11 SBSN TNFRSF21 APOL3 DUSP4 GPC6 TNFRSF19 CDK19 IRF1 GIMAP2 MCAM WIPF1 LYZ PRNP CTHRC1 DKK1 NUDT11 SYNJ2 WWOX ALDH5A1 DKK3 AHR DAAM1 SLC2A12 NIPAL3 ATP8B1 BTN3A3 ALDH6A1 ZFP36L1 CAMK1 ZNF239 DHRS3 SPANXA1 ARHGAP30 GPR107 NEXN PLD1 OAS1 FHL1 BHLHE41 SLC9A3 FN1 EPB41L4B SYTL2 LPAR3 TSPAN3 PSMB9 ARHGEF3 NPAS2 FAM20C HECW2 BACE1 ABCC3 ENOSF1 PTGR3 WWC3 TCN1 EFNB2 SIRPB1 IFITM2 EFEMP2 CEMIP ADGRF5 C17orf67 IFIH1 RDH10 TMEM71 CHST1 RTKN GZMA NRG1 ARRDC3 FZD7 LRRC17 ADD3 HTRA1 SLC33A1 PLAAT4 E2F5 POLR2J2 PLXNB1 SMARCA1 F2R PDP1 BCL3 PLXNA4 CPA4 ARL4C KRCC1 ABHD17C SLC2A3 TLDC2 RASA4 STC1 GAA FAM241B DIP2A FZD8 SIK2 ITGB5 NR2F1 PDE5A GBP1 UBA7 THBS1 LURAP1L CASP1 SPRY2 HIBADH F2RL1 NPC1 IRS1 CACNA2D4 PTPRS SMIM14 MTAP KITLG OAS3 SYCE2 RBPMS CCNG2
Column: supp_g3.114.014555_TableS1.xlsx-Sheet1-Symbol
Caption: Supporting Information

Paper: PMC4291467
